Paper: PMC7758710
Source: Rummagene, which extracts columns of genes from supplementary tables. Genes are given as human symbols even where the study used another organism, and not in the table's order.

Column: mmc1.xlsx-SUPP_TABLE_2-GENE
Caption: Supplementary material 1
Genes (1929): ZNF384, CTNNA2, JUNB, MAFB, PLCG2, QSER1, CD276, G6PD, HLA-DRB5, BTG1, MSI2, DNAJB1, DDX10, HEY1, SND1, GSS, NKX2-1, ARFRP1, TIMP3, LASP1, EIF2AK3, PAX8, MAD2L2, PIK3R1, IDH1, CNTN4, MYBL1, MAP3K7, TPM3, CDK9, GRK5, BIRC6, GCNT2, BTK, IDH2, PLAG1, NCOA3, SP140, NEK3, NHP2, TBX3, BLNK, PKP4, UBE2A, FGF2, NBN, HLA-DMB, ZCCHC8, STING1, CRKL, FAT1, ACTG1, CRBN, GSK3B, PRKCE, PRKACA, CEP290, LHFPL6, GPHN, ELF3, RPS15, FCRL4, PTCH1, KALRN, SS18, BIRC3, RCOR1, ESR1, CHEK1, GSTM5, IQGAP3, MMP25, CUBN, DHX40, DDB1, AKT2, IFIT2, TMTC1, RYBP, DNASE2, GATA6, ERBB4, ERBB3, ABCB11, MTOR, HCAR1, CUX1, BARD1, CCNE1, LILRA1, MMP13, KYNU, SLC4A10, CLMP, CHST2, BRIP1, FGF19, SUFU, ZNF385D, ITPKB, TAF1, CYLD, ASAH2, TJP2, RNF139, MAP3K1, PACSIN2, IFNAR1, NONO, AKT3, NOTCH4, TDRD12, TAP2, DERL3, DACH2, ALDH2, RNF2, KMT2A, MCPH1, RABEP1, PAK5, NCKIPSD, SNX29, CREB3L3, KCNJ5, STAG3, ALOX15B, SOX17, TNF, EIF1AX, SMG1, MUTYH, PIM2, GSTO2, GPS2, KDSR, GSTP1, ID3, C10orf67, RANBP6, TRIM23, RHBDD1, PTPRC, HOXA11, MUS81, DCLRE1C, IL16, NLRP2, MEN1, SRGAP3, PKN2, NFKB1, INO80E, MSH3, PGR, PTPRS, MAGI1, BLM, FLNA, HOXA9, RRM1, NRG1, HSPA5, DHX36, WASF3, CREB3L1, PPP2R2C, BRINP3, HNRNPK, GMPS, ULK2, IL3RA, H3C11, KIT, FGFR2, BCR, ADAMTS20, COL1A1, L1CAM, TPX2, LMAN2L, ATP2B3, C11orf65, RARA, MTHFR, CATSPER3, UNC13C, PRRT2, COL2A1, CD19, CCSER1, C3orf70, KCNS3, NOTCH2, ASPSCR1, ID4, BRCC3, TCF7L1, ZC3H11D, GPRC5C, LTF, RTEL1, SOX11, SH3KBP1, NSMCE2, FGF5, THADA, CRIM1, MST1R, LGR5, ARID1B, TAPBPL, APOB, ELF4, SYNE1, MUC6, ING4, GATA4, POU5F1, NRG3, ZNF770, USH2A, FNTB, TRIM26, TAPBP, FOXP3, CD274, TFG, ABCB1, ZNF407, ENTHD1, PPFIA1, KCNB2, IL2RG, CDK6, CADM1, BUB1B, WSCD1, SEMA6D, ERICH3, TRIM27, PTPDC1, SNTG1, PARD3B, SACS, RSRC1, HSPA2, PPFIBP1, NUMA1, WT1, N4BP1, PHLPP1, PTPN1, SPOP, H3-3B, FOXP4, B9D2, MAT2A, RFLNA, UGT1A6, PTPRD, EPHA6, DEK, H3C10, EIF4A2, PTPN22, CNOT1, PMS1, SYTL2, FAT2, NTNG1, H3C13, LSAMP, RBBP8, RXRA, RAPGEF6, PIK3R2, HOXC11, TBL1XR1, MYB, KLHL6, DUSP4, SMC5, NEIL1, PRKCB, SETD2, ACVR1B, CBR3, LMO2, CD44, CFAP47, ANKRD11, MYT1L, IGF2R, ALB, ABCA13, CAMK1D, SH3TC2, CDH2, GDNF, DFFB, PMS2, WNT8A, HDAC2, CREB1, MAP3K14, FGF10, PRF1, CSMD2, PI3, INTS4, IL15, TOP1, ERBB2, ZNF324B, H3C7, UNCX, FLT3, FOXN4, BCL2L1, GEN1, INO80, MCCC2, ZBTB20, MS4A1, PIAS3, CACNA1A, TRIM37, SMAD4, PTPN13, ZNF12, RBM28, MCL1, NRP2, SLITRK6, USP28, PHLPP2, H3C2, MYCL, DNMT1, SLX4, SLC19A1, FGF4, CADM2, IKBKG, RNF43, KRAS, HABP2, SDHB, H1-3, HNRNPA2B1, USP3, MBD2, RPL26, HIP1, ARHGEF12, PRDM16, MED12, CDC42, TPM4, CCNE2, MICB, KCNK2, LTK, ZHX2, SMARCA4, ZNF217, ANPEP, FAM20C, LAIR1, OMD, ATF1, SOX10, GAS7, PRKAB2, NTRK2, VTI1A, HSP90AB1, IER2, CHD1, HNRNPD, IRF4, CYP1B1, IRS2, SET, PLXNB1, PARL, LAMB3, MLLT6, CTLA4, RNASEL, TLR2, BCL2L12, NCOR2, DMC1, SMARCE1, STAG1, CNTN5, FSHR, FAM107B, NUDT6, THPO, BCL2L11, FSTL5, REL, DICER1, TENM2, RHOB, CCNB1IP1, DPY19L3, NFIA, KCNIP4, CAP2, ATM, PIK3C2B, RYR2, KIF5B, BCLAF1, CIC, CDK12, CDC50A, PDE4B, LHPP, DDX51, TNFRSF10A, SRC, GRM8, IKBKB, CYP2D6, NOTCH3, GID4, TENM3, CNBP, NECTIN4, ASAP1, ARHGAP6, IKBKE, MTCL1, RADX, CKS1B, TCP11L2, RUNX1T1, DAXX, QKI, EGR3, SSX4, H2BC17, LTB, TNKS2, PREX2, PSMD13, NKX2-8, PBRM1, NKAIN2, H4C5, TRRAP, LPIN1, NFE2, ICOSLG, CTNNB1, STAG2, NEK1, CPEB2, HLA-E, HS6ST3, EPHB4, ETV4, TNFRSF9, SKP2, ASS1, TRAF1, HUWE1, TCF12, PLEKHG5, KDM5B, HLA-A, SEMA5A, PTPRO, BRD7, ZNF703, RAD54B, RPL22, GCSAM, H4C9, BMP2K, FAAP100, CREBBP, MN1, PPP1R15A, HLA-G, BAP1, ABRAXAS1, TP53BP1, IL2RA, PRSS2, IGF1R, KLHDC8B, ERRFI1, IRF8, MKI67, APH1A, ITGAE, GATA2, RIPK3, CBL, BCL6, JAK2, YAP1, CASP1, DDX5, SFPQ, CCNQ, GLI3, MDM4, SRSF2, PCDH15, RALGAPA2, NFKBIA, FGF1, POLH, TP63, EIF3E, UTP23, TRAF2, GRID2, F2R, CDKN2C, TSHR, PAK3, RAD52, ICAM1, FBXW10, MARCHF1, MCM8, KMT5A, RORA, GSTO1, ZBTB7A, APLNR, VEGFB, YWHAE, SOCS1, PCDHB12, UGT2B11, WHR1, HOXB13, PLCG1, RANBP17, GOPC, RALGDS, DCC, LPP, NUP214, DRD5, ATR, H1-4, RNFT2, PTPN14, SPOPL, EHHADH, PTK2, MMP27, PSD3, EPOR, CLSTN1, RSF1, UIMC1, FANCC, ZNF493, ARAF, HNF1A, PCM1, CCDC178, TXNDC8, KLLN, EPHB2, ZNF133, COX6C, SPEM2, STAB2, GALNT12, CREB3L2, TYMS, KDM6A, HLA-DRA, HLA-B, CYP2C8, RSPO3, LMNB1, PAFAH1B2, H3C1, FAAP20, FMN2, CCN6, BTG2, PDGFB, TTL, CENPE, CSMD1, CD40, SMO, NIN, SGK1, FANCG, THSD7B, MGA, PHKA1, LRP6, ARID5B, HS1BP3, SMAD3, FADD, NTRK3, DKC1, MAP4K3, H3-4, SEC31A, HSP90AA1, STK24, CEP89, FOXA1, MAP3K10, ZP2, ESR2, COL4A2, MYC, LDLR, SIN3A, EZH2, PCDH7, MAPK8, EZH1, MST1, ZNF521, LRRK2, NPRL3, CRTC2, CMTR2, ZFAT, SHQ1, MMP2, IGF2, PEG3, PIWIL3, ITGA9, TOX, SCAI, DCBLD2, KLF4, PHOX2B, STRN, ANKRD26, STIL, PRKCZ, APOBEC3B, MEF2B, THSD7A, CD79A, CDH11, PDE4D, KIF1B, DACH1, NPNT, CASP8, ROBO1, ELAPOR1, SEPTIN6, WAC, FGF7, SMC3, SF3A1, CDH5, TLX1, RAD51D, CXCR4, DCAF6, CAMTA1, CIMIP6, R3HDM2, BMPR2, SDC4, ALK, AKT1, PRPF6, PIAS4, ELOC, STXBP5L, BBC3, CDC73, FGF14, CRTC1, KNSTRN, MTRR, ZNF396, MTAP, SMYD3, CELA2B, MBD1, ARL15, PTPN11, PIK3CA, PPP2R1A, ZNF708, H3C12, COL7A1, IRF2, MUC1, FGFR1, KLF2, SSX2, AKR1C4, ING1, PRRX1, CARD11, SBNO1, ETS2, PAX7, FAF1, SLC45A3, ZNF608, GTPBP4, RBM10, RAD51AP1, ARID4B, FGF8, EZR, PTEN, RAB35, BICC1, CD22, ZFP36L1, ERG, AKAP13, EXT1, PTGS1, NUF2, DCAF4L2, TET1, RPL5, TNFAIP2, NAB2, MAGOH, CSMD3, SUSD4, H3C14, JUN, DNAH11, RUNX1, BCL2A1, UBR5, RHBDF2, VWA5B1, FNDC3A, SOX9, BMPR1A, H3C15, PRDM1, MYO3A, CCDC6, SOAT2, RO60, PARP2, TLR10, POLRMT, NF2, COL6A3, DNAH2, B4GALT5, PRDM14, RANBP2, PIK3CD, LARGE1, WDR74, RAC1, TRIP6, CAMK2B, NTHL1, TOP2A, PTPRU, KDM2A, GRIN2D, KCNQ1, SMC1A, CYP2C19, AGBL5, EGFL7, CNBD1, POU2AF1, SDHC, ARNT, TFRC, FOXA2, DCAKD, RBM15, EIF4E, H3C6, RFX5, CUL2, MSN, TUSC3, DIAPH2, MC1R, PRKN, DLC1, NR0B1, MET, LPIN3, TCEA1, TAL2, LAMP1, ARID1A, HNF1B, OLIG2, CDKN2A, CEBPA, SCAMP5, EGR1, RGS17, TIGIT, MLF1, FOXL2, TNKS, GRB7, EMSY, MAGT1, FRS2, RAD54L, VEGFA, PIK3R3, PRKAR1A, MGMT, MYO5A, LUZP2, FGF9, ABL2, AJUBA, HLA-C, PDZD8, SREK1IP1, BIRC5, INPPL1, FANCD2, ZNF717, CACNA1D, MYCN, BCL9, TET2, PARP4, SELL, FLI1, EXT2, SMARCC2, ALKBH6, STX2, WIF1, ZNF483, UCP1, DDX41, HSPA8, NDRG1, TIMM21, CLP1, SULT1A1, MAF, ZNF814, RASA1, BACH2, KMT2C, ST8SIA4, ATRNL1, NSD2, MIB1, KIAA1549, CTRC, EPHA7, ZNF331, SS18L1, ATF7IP, ZNF595, HLA-DQB2, EPC1, RAB11FIP5, PABPC1L, FANCB, AXL, IFNGR1, IL6, DOCK8, SLX1A, SHANK2, H3C4, SPINK1, MACF1, TP73, HLA-DRB1, SIPA1L1, SLC26A3, BABAM2, NRAS, KEAP1, C8orf34, NDUFC2, EEF2, ERCC6, KCNJ11, U2AF1, HLA-DOA, USP8, MPEG1, KCMF1, PCBP1, CTNNA3, CARS1, CHD3, PER1, LRP1B, CYP3A5, SPATA7, ANTXR2, FH, GLI2, H1-2, HDAC1, TGIF1, RFXAP, ANKRD17, DDX6, DEFB134, SPEN, KDM5A, MYD88, H3C8, RPS2, GATA1, P2RY8, H1-5, STT3A, SESN3, NBEAL2, ITGAV, SAMD9, SEPTIN9, RPS6KB1, PRKD1, CDH1, ZC3H12B, SMAD2, ELANE, NEIL2, CSDE1, WEE1, PRPF40B, GLG1, EPAS1, HLA-DQB1, SEC23B, RIMS2, TAF3, ZFX, CLTCL1, WNK1, MUC13, NBAS, TBC1D1, ITK, ADGRL3, ICA1L, PWWP2A, UROD, DOCK1, CDKN2B, ABCC4, PCSK7, LILRA3, MDC1, IFNL3, PEAK1, CCND3, FAAP24, SRP19, FEV, BCOR, JAK3, SDHAF2, CTCF, FOXO3, HOOK3, FOXQ1, HLA-DPA1, EXTL3, CATSPERB, COPB1, POLE, RAP1GDS1, NR4A3, PALLD, PDCD1, AVIL, HOXC13, SPRY4, FBXO31, COL21A1, FUBP1, HMBS, MED23, CSNK1A1, NFKBIZ, CUL1, CBFA2T3, TAL1, PRSS8, H3-5, BRD3, SPIRE1, RAD51, CD3D, WWTR1, APC, TEX12, NLRP1, ASXL2, TCL1A, RABGGTB, INHBA, MBD4, STAT4, MORC4, AFF4, CYP17A1, ADAMTS18, DOT1L, EP300, TAF15, ZNF2, PICALM, SPECC1, CD83, IDO2, ERF, NTRK1, GOLGA5, ECT2L, IFNGR2, ZCCHC12, C2CD3, ABI3, PAX3, ZNRF3, GNAS, EBF1, TMPRSS15, EGFR, FDPS, GLDC, TBC1D12, NSD1, FHIT, ACSL1, CTNND1, SLC49A4, SHB, NFIB, NCOA1, HMGA1, MARK4, PARD3, AGAP5, KDM3A, MAP3K13, SDHD, PRPF8, IKZF1, SHPK, ELK4, FGF23, C9orf152, ADGRA2, COL17A1, RSBN1L, LINGO2, NLGN2, DST, MAP2K2, LRP3, SYK, ABI1, RICTOR, LMO1, RPSA2, VTCN1, PTK6, FLT1, EME1, SUCLG2, FCGR3A, CEP57, CSNK2A1, USP6, FANCE, FANCI, RECQL4, ERCC3, SORCS1, ERCC5, IFIT1, SF1, DTX1, PARP3, IL10RA, BCL9L, SPICE1, ELL, IFIT3, MECOM, MSH6, KLK2, ENG, AMER1, SMARCD1, XPC, CYP27B1, B2M, ZRSR2, CNTRL, GNA11, ZMYM2, RAD50, FANCM, AXIN1, MTR, NFE2L2, PPFIA2, ERCC4, MYO1A, CHD7, HFE, CLK3, EPCAM, UVRAG, IDO1, ADK, ZNF292, ASNS, NFKB2, AK9, ADGRV1, LSM14A, DNAH5, MDM2, PLXNB2, RIF1, LEMD2, G3BP2, RNF213, PTPRK, ARHGAP35, CPQ, NSD3, HLA-F, ST6GALNAC5, KANSL1, YEATS4, LZTR1, TXNIP, CRLF1, ETV1, HAVCR2, RAF1, VHL, KTN1, SHISAL1, PARP1, CALN1, PMAIP1, FBXO11, RHPN2, SEPSECS, ERCC2, CFAP54, ADGB, GBA1, INPP4B, CTC1, ATG10, CHD1L, RAC2, RNF8, ETNK1, PRR5L, ABCC3, NT5C2, LAMA2, TGM7, TNFRSF11A, SLC47A2, ROS1, PCDH18, SERPINB3, GPC3, CDH20, NOX1, PTPN6, SLC34A2, NPM1, WBP1, FAT3, CTNNA1, CLIP1, HLA-DMA, TERT, IL6ST, SERPINB13, CALD1, TG, PLCL2, IL10, MBD6, LCP1, XPO1, KAT6B, GREM1, TRIP11, PHACTR1, GATA3, AXIN2, POLB, SESN1, MCAM, BABAM1, PPP3CA, PCSK2, GTF2I, TRIM69, PSIP1, ROBO2, ATP1B4, PIERCE2, PLEKHS1, APOBEC3D, HOXD11, LRP2, PIK3C2G, TOPBP1, FLCN, NQO1, NLRX1, MALT1, KDM4C, CHD8, DCTN1, RMI2, CARM1, GNA13, TSC1, ACSL3, FANCF, DNMT3A, RINT1, NOP10, ZBTB2, ZC3H12A, ZNG1A, RAG2, EPHA5, HLA-DOB, MKNK1, CDK4, HDLBP, KIF1A, SPTA1, NAALADL2, MED1, KDR, DLG1, RFC1, C4orf36, NUDT1, YY1, CYSLTR2, SLX1B, SLC7A8, GPSM3, PDGFRA, CFAP299, XRCC5, NAA38, PHETA2, FNDC1, ZNF620, STK11, CTNND2, ARHGAP26, USP9X, SH2B3, ACKR3, PIM1, SNX7, TGFBR1, TPMT, S1PR2, PALB2, PATZ1, AFDN, SEPTIN5, FSTL3, PTPRT, CDH4, TFE3, XRCC6, LIG4, KRT222, PCDH11X, KDM6B, NEIL3, LRAT, SUZ12, NAV1, TMSB4X, MYH9, PKHD1, UBE2T, HERPUD1, NFATC2, OLA1, TYK2, RAPGEF2, MAX, CEP43, SLC10A7, PLK2, KCNH8, SETD1A, CENPA, ADAMTS6, ACADL, TVP23A, GPR158, PIK3CB, BIRC2, SMURF1, TNFRSF14, AFF3, SCN11A, SAMHD1, PBX1, ACVR1, KDM5C, TFEB, TOX2, IL1RAPL1, EPHA2, HBG2, PPP1R9A, GLI1, NUP133, MLLT3, SCAF4, PNRC1, PDPK1, ATP1A1, NUP98, BCL2, SHTN1, MED17, MRTFA, WASF1, IL2, RACK1, LATS1, EGR2, FGFR4, HAS3, FKBP9, PAAF1, NDST1, CHUK, MSH2, USP29, INTS12, NCOA2, WDCP, PRKCQ, HSD17B2, CUL4A, FNBP1, GUCY1A2, COL22A1, TRIM33, PIK3C3, NLRC5, SLC25A14, XBP1, H2BC5, FABP6, LIFR, SMARCB1, RAD51C, JAKMIP2, CILK1, CCND2, TBX22, MARK1, OSBPL10, SPTAN1, H3C3, RBL2, PTMA, FOXO1, CDK8, GMIP, POT1, HGF, SMARCA1, ACVR2A, ATP11B, CCDC120, XRCC4, INVS, CUL3, PPP6C, XRCC3, RHEB, TET3, DDX3X, DIS3L2, TPD52, FOXP1, HRAS, FCGR2A, PDCD1LG2, DDIT3, NIPBL, WAS, XIAP, SSX1, SESN2, TCF7L2, CHIC2, MRC2, RELN, FGFR3, GLCE, TGFBR2, FAM13B, PRCC, INSR, INHA, PGAP3, ZMYM3, TLX3, VSIR, PRKCI, MTCP1, KLF6, XRCC1, RASAL2, OGG1, DROSHA, IL7R, SGCZ, COL5A1, CBFB, PHF6, CEP83, RPA1, INPP4A, YES1, FGF3, TAP1, ETV6, IKZF3, ELN, HERC2, KCNIP1, PAX5, RET, BRD4, RRAGC, SLC22A2, NUTM2A, APCDD1, CRPPA, HDAC9, ZNF106, IRS1, HLA-DQA1, TFPT, LMNA, SDHA, SDCCAG8, KMT2B, IL21R, ANO4, RIT1, TLR4, CROT, FUS, SLC7A10, NF1, LIN54, PLEKHA7, CDKN1A, ZNF471, CCND1, MYOM1, TRMT10C, PDZD2, THRAP3, IRF1, HOXA13, PDS5B, AURKC, TMPRSS2, NCOA4, CHEK2, CHMP3, CSF3R, MYPN, BRCA2, DHX15, RSPO2, PTPRM, FBXW7, LCK, ASXL1, TSC2, RGSL1, DEPDC5, ABR, NAP1L1, PML, MNX1, KNL1, RAP1B, CASR, TAF1L, DLG2, INSRR, MAN1B1, SRY, RRAS2, EEF1A1, MAP3K4, MCTP1, SLIT2, FAM135B, GRM5, SLC25A13, EPS15, SMARCC1, DDR2, CHD4, ATP7B, CLDN16, BCL7A, KEL, AFF1, RRAS, LMO3, LYPD6B, SNCAIP, DNM2, CALR, WRN, SOD2, ZNF750, HELQ, NAV2, ADGRL2, INSIG1, EP400, LAG3, STK36, NME7, PDGFRB, E2F3, EWSR1, TRAF7, KAT6A, NUTM2B, NUGGC, MYO18A, BRAF, BCL2L2, GRM3, H2AC17, SHOC2, DUSP2, ACSL6, RHOH, BCL11B, LRIG3, TNFAIP3, MAPKAP1, FANCA, PPM1D, UGT1A9, MERTK, RPL10, CDX2, FN1, CDK5, MED29, MAPK3, TPM1, MLLT11, SPATA13, CUL4B, CHN1, MSI1, MKNK2, BCL3, TRAF3, NCAM2, POLD1, FAT4, NFKBIE, GABRA6, CDKN1C, UPF1, LYL1, TPTE, GLIS1, CACNA2D3, KMT2E, KLHL14, MICA, ZBTB7B, BACH1, AKAP9, RASA2, AURKB, SETDB1, RPN1, SBDS, MAML2, ACTA2, H3-3A, STK40, FGF12, PFKFB2, ABCB7, UTY, COL4A1, EYS, MACROD2, CNOT3, TRAPPC4, IFNAR2, STAR, MLH1, CNOT9, BCL10, PRKDC, RPS6KA3, HSD3B1, IPO11, DHX9, AGO2, NUDT15, APAF1, TNFRSF17, SEMA3C, PAH, CBLC, LEF1, MAPK1, MLLT1, NUP93, SYNPR, OTOA, PRAME, CHD2, PLCB4, KLHL8, SLC1A3, PTPRB, FAM13A, ETV5, SEMG2, CIITA, COL12A1, MAP2K4, JAZF1, FAN1, TBXAS1, CFTR, DYNC2H1, SPIB, NRXN3, PPP4R2, MLH3, RELA, MRE11, RECQL, MAGI2, NOTCH1, RPGR, PIK3CG, STAT5B, EPHB1, CMPK1, EPHA3, CTTN, SH2D1A, RPTOR, TRIM24, FAM131B, PDK1, ZEB2, RB1, TBC1D16, JAK1, ADRB2, PTP4A1, DPYD, CD48, GPC5, TGDS, DAZAP1, CACNA2D1, TIAM1, UMPS, FAS, SOS1, TP53TG3D, FZR1, TMEM127, TDG, HLA-DQA2, ALOX12B, RHOT1, NLRP3, CD74, FLT4, CHCHD7, PDE4DIP, FANCL, MAN2A1, ZFP36L2, SZRD1, FOXO4, RBMS3, PTCH2, ATXN3, ITPA, BCORL1, B3GALT1, NEUROD1, KSR2, CD70, TECTA, IFNA4, BHLHE40, ZNF474, MTA1, AKAIN1, BRCA1, TANC1, SERPINB4, RNF111, CNTNAP5, CRACDL, PAXIP1, MUC16, ERCC1, APEX1, MAP2K1, KLF5, NAV3, H2AC11, ABCG2, EPHB6, CLTC, CANT1, EED, HTR3E, CD79B, H2AC6, CFAP45, DGAT2L6, EGLN1, FAM78B, CSF1R, XPA, BCL11A, MEF2C, TEK, TIPARP, RHOA, CDK1, UGT1A1, LRRC1, HOXD13, NEGR1, ITGB3, TCF3, STAT5A, IGF1, KCNAB1, MAGEA1, U2AF2, ACTB, RPS6KA2, NEBL, CHD5, DMD, GRIN2A, HNRNPU, NPRL2, RRN3, TPR, ETS1, SRSF3, THBS1, DIS3, MPL, KIF6, PRSS1, SQSTM1, MYOD1, STAT6, IGFBP1, HIF1A, COBLL1, RAD51B, MYO9A, SCG5, SETD1B, ORAI3, FRMPD2, SHROOM3, XRCC2, ITGB2, NCOR1, ITGA10, TENT5D, AURKA, POLQ, FIP1L1, DCUN1D1, CBLB, FAH, TP53, MLLT10, HMGA2, BTBD3, NKX3-1, SF3B1, LYN, HLA-DPB1, STAT3, ZNF467, MAP4K4, CSF2RB, UTRN, ANAPC1, STAT1, IL6R, TYRO3, ZFHX3, FGF6, FYN, SETD5, SERPINA1, ATIC, DNMT3B, DDB2, PPARG, ARID2, CRLF2, HSPH1, MTBP, SH3GL1, LCTL, CYP3A4, RPS6KA4, PNKP, RAD21, RAPGEF1, SMUG1, ATRX, NTN4, CDKN1B, CRTC3, ABL1, PTK2B, TFDP1, KMT2D, GAB2, GNAI2, NACA, DCAF13, GPC6, AR, SPRED1, GNAQ, KLHL3, LATS2, DDR1, COP1, LARP4B, HDAC4, TENT5C, NUTM1, MYH11, ERC1, CDC14A, MITF, HLF, CDK2, SETBP1, ADGRB3, PAK1, LRRC53, EML4, PPP2R2A, FLG, PTGS2, RPS6KB2, SOX2, EGF, IRF6, PRDM2, ZBTB16, TNK2, CD58, POU2F2, EXO1

Column: mmc1.xlsx-SUPP_TABLE_4-No_of_samples
Caption: Supplementary material 1
Genes (173): CDKN1A, KIT, MDM2, AR, PDGFRA, MSH2, DICER1, NOTCH3, AKT2, KDR, VHL, CTCF, SMARCB1, BLM, GATA3, JAK1, ERBB2, CDKN2B, JAK3, RUNX1, SMARCA4, FBXW7, POLE, HGF, ARID1A, STK11, NFE2L2, ASXL1, ATRX, H3C3, RNF43, PIK3CB, CDKN2A, STAG1, MET, HLA-B, MAP2K1, FAS, RPL5, AKT3, NPM1, MUTYH, GNAS, MAP2K2, SMO, MYC, ATR, SOCS1, H3-3A, WT1, RAF1, SPOP, BRCA2, MTOR, ERBB4, ETV6, TGFBR2, STAG2, CCNE1, TSC2, NBN, PTEN, NTRK1, TP53, ATM, CBL, MED12, BRAF, ROS1, IDH1, SMAD4, HLA-A, CDK4, IDH2, KRAS, DAXX, AXL, SYK, PPP2R1A, PDGFRB, CD274, ARAF, PTPN11, KLF4, NOTCH2, MLH1, EPHA3, BAP1, CTNNB1, B2M, ERG, MEN1, H3C2, PDCD1LG2, RAD50, NF1, JUN, CCND1, SETBP1, MAP3K1, HLA-C, TERT, GNA11, NOTCH4, CDK2, ALK, JAK2, CCND3, FGFR2, ARID1B, APC, MCL1, CREBBP, ERBB3, FGFR1, STAT3, ESR1, HNF1A, IGF1R, SRC, U2AF1, MAP2K4, CDKN1B, PALB2, NOTCH1, MAX, PMS2, MSH6, PIK3R1, CCND2, PIK3CA, FGFR4, RAC1, ARID2, RHOA, PTCH1, H3-3B, APLNR, PHF6, DNMT3A, SF3B1, CHEK2, AURKA, POLQ, PBRM1, GNAQ, EGFR, MYCN, YAP1, CIITA, BRCA1, RAD21, MYB, FGFR3, CDK6, FGF19, EZH2, EP300, RET, NF2, BCL2, NRAS, KMT2A, CD58, TSC1, AMER1, HRAS, CDK12, SETD2, RB1, STAT5B, MAPK1, AKT1

Column: mmc1.xlsx-SUPP_TABLE_5-GENE
Caption: Supplementary material 1
Genes (174): RUNX1, CDKN2B, ARAF, CD58, ETV6, EPHA3, ERG, MSH6, RAF1, KMT2A, PALB2, ROS1, IGF1R, NFE2L2, NOTCH1, MUTYH, BCL2, H3C14, NF2, TSC2, GNAQ, ALK, ESR1, SMO, MAP2K1, AR, MET, IDH1, STAT3, SMARCB1, MCL1, KRAS, H3C3, CTCF, SETBP1, PTPN11, VHL, APC, HGF, JUN, CCND3, CBL, RAD50, JAK2, RHOA, GATA3, APLNR, JAK1, PBRM1, FGF19, BAP1, KDR, BRCA2, H3-3B, MYCN, POLQ, PIK3R1, NF1, CHEK2, CCND2, EZH2, AMER1, SMAD4, HLA-B, NPM1, AKT2, MAX, SF3B1, H3-3A, NOTCH2, PMS2, PIK3CA, B2M, NRAS, HLA-A, CIITA, YAP1, CDKN2A, DNMT3A, SOCS1, EGFR, ERBB2, WT1, CDK6, FGFR1, PDGFRB, MYC, POLE, MSH2, NOTCH4, KIT, NBN, DICER1, PDCD1LG2, CTNNB1, RB1, CDK2, H3C2, MAPK1, PHF6, TP53, CDK12, SMARCA4, AURKA, BRAF, ERBB4, MED12, RPL5, MYB, FGFR4, EP300, CREBBP, GNA11, PTEN, U2AF1, STAG1, MLH1, JAK3, BRCA1, FGFR3, ATM, MAP2K2, CD274, ERBB3, SRC, STK11, MEN1, RAD21, SETD2, BLM, ARID1B, MTOR, PTCH1, CCND1, CDKN1B, HRAS, RNF43, GNAS, KLF4, AKT3, AKT1, MDM2, NOTCH3, RET, FGFR2, RAC1, TSC1, IDH2, FAS, TGFBR2, HLA-C, HNF1A, AXL, SYK, CCNE1, ATR, CDK4, ASXL1, PPP2R1A, NTRK1, SPOP, PIK3CB, FBXW7, CDKN1A, PDGFRA, ARID1A, TERT, DAXX, STAT5B, STAG2, ATRX, MAP3K1, ARID2, MAP2K4

Column: mmc1.xlsx-SUPP_TABLE_6-Fusion_genes
Caption: Supplementary material 1
Genes (14): RET, ESR1, TERT, NTRK1, CD74, FGFR2, NRG1, BRAF, FGFR3, ROS1, RSPO3, RAF1, RSPO2, ALK

Column: mmc1.xlsx-SUPP_TABLE_6-Full_footprint
Caption: Supplementary material 1
Genes (59): ARID2, PBRM1, SMARCA4, RB1, PTEN, PIK3R1, CDKN1A, IFNGR1, TSC1, EP300, IFNGR2, CIITA, SMAD4, DAXX, STK11, WT1, AR, BRCA1, NAB2, BLM, POLE, RNF43, ATRX, SLC34A2, POLQ, NF1, CCDC6, TAPBP, VHL, NOTCH1, IRF1, MAP3K1, ATM, CDKN2A, B2M, ARID1A, EML4, SETD2, STAG1, MAP2K4, BAP1, FBXW7, HLA-B, TGFBR2, ARID1B, BRCA2, NF2, PALB2, STAT1, CDKN1B, PTCH1, CREBBP, HLA-A, CD58, TP53, CDKN2B, TSC2, HLA-C, APC

Column: mmc2.docx-4-MDM2
Caption: Supplementary material 2
Genes (9): CCNE1, PDGFRA, JUN, CDK4, FGF19, EGFR, YAP1, ERBB2, CCND1

Column: mmc2.docx-4-KIT
Caption: Supplementary material 2
Genes (9): TERT, FGFR1, HGF, CCND2, ERBB3, CDK6, IGF1R, MYCN, MYB

Column: mmc2.docx-4-CDK2
Caption: Supplementary material 2
Genes (9): AXL, SRC, CCND3, AURKA, KDR, MYC, FGFR3, MET, FGFR2

Column: mmc2.docx-4-FGFR4
Caption: Supplementary material 2
Genes (9): MAX, JAK2, ERBB4, MCL1, BCL2, SYK, PDGFRB, JAK3, JAK1
